Source: Rummagene, which extracts columns of genes from supplementary tables. Genes are given as human symbols even where the study used another organism, and not in the table's order.

Genes (20): ASXL1, ATRX, CALR, CBL, CUX1, DNMT3A, EZH2, IDH1, JAK2, KIT, KMT2A, KRAS, MPL, PTPN11, RUNX1, SF3B1, TET2, TP53, U2AF1, ZRSR2
Column: mmc1.docx-0-Table_S2_Molecular_features

Paper: PMC13634431
